Paper: PMC5862848
Gene lists read by software from the paper's tables and supplementary files (Rummagene). Names were converted to human gene symbols, whatever the organism studied; row order is not kept.

Column: 41467_2018_3511_MOESM1_ESM.docx-0-Gene_name
Caption: human genome encodes for 88 known active DUBs including 80 cysteine proteases (Supplementary Table **1**)  Supplementary Information(DOCX 17840 kb)
Genes (47): OTUB2, USP14, PAN2, OTUB1, UCHL1, OTUD5, USP12, EIF3F, PSMD14, ALG13, UCHL5, OTUD7A, COPS5, MYSM1, OTUD4, ZRANB1, STAMBP, USP17L24, OTULIN, TNFAIP3, OTUD6A, USP13, COPS6, BRCC3, OTUD7B, PRPF8, USP15, STAMBPL1, ATXN3, MPND, CYLD, UCHL3, ATXN3L, USP1, JOSD2, OTUD6B, USP16, USP11, JOSD1, USP17L1, BAP1, OTUD3, YOD1, OTUD1, USP10, VCPIP1, USP17L2

Column: 41467_2018_3511_MOESM1_ESM.docx-1-Gene_name
Caption: human genome encodes for 88 known active DUBs including 80 cysteine proteases (Supplementary Table **1**)  Supplementary Information(DOCX 17840 kb)
Genes (47): USP7, USP51, USP9Y, USP22, USP44, MINDY1, USP50, USP53, USP34, USP32, USP40, MINDY4, USP46, USP24, USP8, USP37, USP6, USP45, USP28, MINDY3, USP19, USP48, USP38, USP20, USP42, USP2, USP26, USP21, USP54, USP30, USP47, USP49, USP29, USP25, MINDY2, USP9X, USP33, USP35, USP39, USP18, USP3, USP31, USP27X, USP5, USP43, USP4, USP36

Column: 41467_2018_3511_MOESM1_ESM.docx-4-Protein
Caption: human genome encodes for 88 known active DUBs including 80 cysteine proteases (Supplementary Table **1**)  Supplementary Information(DOCX 17840 kb)
Genes (5): UCHL1, UCHL3, OTUD4, USP9X, OTUB2

Column: 41467_2018_Article_3511.nxml--Labeling_sites
Caption: on-bead digestion, we identified high-confidence probe-labeled sites for 43 DUBs (Fig. 3b and Table **1**)  | Ub-VPS-labeling sites identified in HEK 293T cell lysateC90A6NLJ7ADRM1ALDOAAUP1BOLA2CATBCH60CLIC4DCAF7DDX55DFFAEF1A1EF2EIF3IFETUAHECD1IF5A1IMDH2KLH28KPYMLDH6ALDHALDHBMIFNDK8PAIRBPAL4APCBP1PPIAPROF1C160RCC2RHOARL10LRL12RL14RL23RL9RS20C91, C103*RS28RS3RS6C14, C18*SAPSENP8
Genes (23): LDHAL6A, ALDOA, RCC2, LDHB, LDHA, TYRP1, PCBP1, MIF, EIF3I, AHSG, EEF1A1, DDX55, DFFA, AUP1, PPIA, SENP8, DCAF7, BOLA2, RHOA, EEF2, CLIC4, RPL14, ADRM1

Column: 41467_2018_3511_MOESM9_ESM.xlsx-Sheet1-Gene_Symbol
Caption: involved in DNA replication and repair51. Analysis of affinity-purified FLAG-ZUFSP by LC-MS/MS (Supplementary Data **6**)  Supplementary Data 6(XLSX 112 kb)
Genes (1040): RBBP7, SUPT5H, OTULIN, RAD23A, SKIC8, KRT3, ILK, KRT33B, PRAME, NUTF2, LRBA, PRPF8, ZFTRAF1, CCAR2, POLR2H, FGFR2, PPP6C, MTREX, SUMO2, TARS1, MTOR, STK38, UTY, HNRNPA3, KCTD11, INTS8, MYO5C, SYMPK, POLR1B, CUL2, PSMD6, GH2, KPNA2, NCAPG, CMBL, DNAJB2, HSPA5, UBA52, RAD21, CCT4, TRIM28, TUBGCP2, SF3B6, ILF2, TRIM68, HTRA2, PRKAG1, KIFBP, CLU, TUBB4B, RFWD3, SERPINH1, BOLA2, PTPN14, NKRF, SKIC3, SMC1A, DDX3X, RPS6, IRS4, GIGYF2, ELOC, POLR1A, TRIM44, ATM, HSPB1, ZAP70, PSMA8, DDX39A, DCAF7, RICTOR, FANCA, PSMB2, MYCBP, LSM8, PFDN6, CALR, MAPK8IP2, NUP188, TPM3, COPZ1, UBXN1, BID, USP11, NCAPD2, CPSF3, GEMIN7, CUL4B, COPA, ZNF302, KRT6B, EIF3F, RIPK1, TRIM33, PSMC1, PARK7, SRC, GTF3C3, RMND5A, BABAM2, GET3, CTNNB1, RACK1, MCM3, BUB3, PRMT1, UBA1, HNRNPF, CCT3, DYNLRB1, AAMDC, CCT7, PSMD2, PSMD3, BIRC2, EXOC4, CRACD, HSPD1, WDR26, CAD, RPL22, XPO1, KPRP, RPL10, CPVL, NXN, XRCC3, BMERB1, TBC1D4, EIF3B, HGH1, DSCC1, LYNX1, COPG2, A2ML1, UBE2M, FBH1, CHTOP, PDXDC1, AIMP1, COPB2, ATXN10, CDC123, KPNB1, ATR, KDM2B, ZNRD2, TUBB1, KRT75, RPL35A, MAD2L1, UCHL5, DHX40, KRT2, KCMF1, RRN3, TPT1, EIF4H, RAB3C, RLIM, SERBP1, TRAF2, GCFC2, GPS1, RTCB, RFC4, CASP14, PSMB4, PRDX6, GLRX, TSG101, RALGAPA1, VCP, ESPL1, RANBP9, MLF2, NACA, SAMHD1, SMC4, KRT77, IQGAP3, CDK4, KAT2A, TCEAL1, DZIP3, TUBG1, SMCHD1, UBAC1, ACLY, HSPA1L, BTBD10, HPS3, ADNP, SET, RPS3A, XIAP, NUDC, PRSS3, HAX1, MARCKSL1, DCAF1, MAGED1, ACACA, KRT32, GPN1, HSPA1A, FANCD2, AIMP2, ARMC5, RADX, NCOR2, UTP15, POLE3, AMBRA1, GAK, KRT18, TUBA4A, NONO, INTS7, ASAH1, PCBP1, ZBTB10, CIP2A, RPS5, S100A9, RNF123, GSN, AARS1, RTN4, DNAJB11, DDI2, CEP350, TNPO1, SETSIP, KRT14, NCBP1, KRT16, MMRN2, LDOC1, PSMD12, KRT27, HSP90AA1, KRT80, NAP1L4, WDR62, KRT17, HNRNPU, PRKAR1A, TNPO3, UBE3C, USP54, CEP170, JCHAIN, WDR77, CCDC86, CPSF1, MOV10, PYGL, ZRANB2, TCP1, PRKAR1B, DUT, SMTN, EIF4A1, NUP107, RFC2, NEK1, DHX9, RECQL4, MCM7, LGALS7, ALDOA, H2AC1, PSMA3, FBXO6, AAR2, PEBP1, MED23, CUTA, S100A14, SERPINB8, RTKN2, MIB1, WTAP, HSPA2, IARS1, ARIH1, BMP7, EIF3M, RPLP1, TUBAL3, SF3B3, KRT76, POLR1D, VPS51, ST13, KLHL22, SND1, CNN2, ZUP1, PRMT5, PLOD1, OSGEP, PSMD8, TGM1, NAP1L1, POLR1C, NCAPH, ANAPC1, MELK, SMC3, YWHAE, ZNF747, ACTL6A, HMCES, DLST, HNRNPA2B1, COPS5, CUL3, KRT5, CAPN15, TTC27, MYL12A, KRT12, ARMC6, RPSA, ATP5F1B, DDX20, LSM12, EIF4ENIF1, BRCC3, TIMM8A, YWHAG, UBE2V1, COPE, EFTUD2, TRAP1, PSMC3, GTF3C1, HNRNPL, AZGP1, PSMC2, POLA1, RCN2, AFG2B, EIF3J, WDR35, SEC14L1, DMBT1, COL1A2, CDC37, TSSC4, LMNA, RPA3, CST6, THAP12, MAPK1, RFC5, YPEL5, PJA1, UBL4A, ZNF326, HSPBP1, BCCIP, PSMB6, HPRT1, ZNF552, XRN2, POLE2, TOP2A, DNAAF5, GAPVD1, ACTN4, HTT, GON4L, JUP, PSMB5, HNRNPM, PSMA2, UBA5, SLC43A2, NDRG1, GJC2, SUMO1, PIK3C2A, OBI1, GLUD1, CLTC, DIS3, ALMS1, SEC13, STRAP, PEX1, VPS16, DLX1, RABGAP1, ELP1, ENO1, POLR2A, HUWE1, IFT140, PSMD11, TGM3, HAT1, PSMA6, FBXL15, TOMM22, CCDC59, KCTD9, POLR2B, LLGL1, TUBB3, MAGED4, BLMH, ARMC8, CALU, PHLDB3, TTI1, PFAS, NDE1, AMOT, UBE2N, RPL7, CNN3, RPS19BP1, DDIT4, IPO5, MT-ND5, SEC16A, CTNND1, CD84, PPP6R3, STK4, SACK1H, ABRAXAS2, HSPA9, RPS3, URB1, STAT3, KRT78, TUBA1C, MON2, DES, ARF4, GBF1, FSCN1, H2BC3, DDX46, PSMA5, USP7, SNRPB, NISCH, RPL3, LMNB1, USP14, CAPN1, YTHDC2, FBXO3, RPS14, NUP160, POF1B, PSMA7, NPM1, CALML5, PRPF31, ACAD11, BAG6, SEMG2, COG4, KRT23, GEMIN4, ANXA1, HNRNPH1, LYZ, PRPF19, PPP2CA, S100A8, DYNC1H1, RNF115, EPRS1, TUBB4A, USP34, SUGP2, WDR6, IMPDH2, PRSS1, PSMA1, UBR2, PKN2, SQSTM1, HINT1, PGD, ZC3HAV1, CAT, HECTD4, RFC3, KRT6A, KRT81, VCL, PSMB1, ASPM, ZNF267, BRAT1, SEMG1, RAD23B, LDHAL6B, KHDRBS1, BIRC6, AP1B1, UQCRC1, SNX3, RPAP3, KRT10, MTCL2, POLR2E, ATP5F1A, OBSL1, PKM, COPS8, AP2S1, ECPAS, BAG2, FERMT2, TBL1XR1, USO1, USP24, YWHAQ, RPL6, MTR, HK1, NIBAN2, PFN1, HSPA6, ARFGEF2, USP9X, RCC1, MDN1, CEP43, COPG1, RPL17, DIAPH1, CAND1, RPS27L, COL1A1, IFT122, RPL7L1, COPS3, LARS1, BBS2, SBSN, OGT, EIF5A, PFDN2, DNAAF10, LRRC40, SERPINB12, TCF25, CSE1L, COPS4, LDHB, MAGED2, TADA2B, CALM1, PLEC, CLNS1A, CIAO2B, DOCK7, MAP1B, SMARCAL1, RPA2, PJA2, TUBA1B, PHGDH, KPNA4, CCT6B, PI4KA, MASTL, NOS1, FANCI, UGGT1, ELOB, GNA12, ZNG1A, PSMD13, XRCC6, CSH1, TSC2, TXN, YWHAZ, GET4, HECTD1, C3orf62, GCN1, ZER1, INVS, GEMIN5, HRNR, IPO4, RPL12, RPS7, KNTC1, IPO8, HOOK1, YBX1, ZNF181, TAGLN2, GPN2, PBDC1, USP15, CDKN2A, PSMD1, AIP, NUP43, UMPS, MSH2, PPM1F, SMARCAD1, RPL4, RPLP2, DCTN1, CCT6A, ALG13, BTF3L4, WRNIP1, COPS6, PSME3, COPB1, TRRAP, FLG, H2AC4, GANAB, ALB, FAM219B, HNRNPCL1, KRT4, EIF4G1, MKLN1, APPL1, DSC3, GEMIN2, CDSN, LCN1, KRT1, KRT8, WDR13, TANGO6, TRIM27, GMPS, PNMA2, POLD1, PRKDC, BCR, ERCC2, RPL23A, MAP7, PIK3R4, GTF2I, UBR4, EEF2, UBAP2L, GRAMD2A, TRIP13, CBX3, AHNAK, WDR18, ARG1, VARS1, TBC1D15, UBR5, P4HB, CDC20, ACTB, IPO9, RPL27, ZWINT, PABPC1, NCAPG2, STK3, C2CD3, SNRNP200, RELCH, POLR2J, NSUN2, PKP2, CHTF18, PPP2R2A, PSAT1, FKBP15, ZNF624, CFL1, HSP90AB1, RPS23, MCM5, LGALS3BP, CCT5, HNRNPA1, OXR1, ACTA2, MTHFD1, ARF6, GNAS, PSMD7, CACYBP, EPPK1, TIMM13, MCM2, HOOK3, SSBP1, DNM1L, NCCRP1, EIF3K, CAPZA1, CEP78, TAF15, SCP2, NUCLEOLIN, EXOC1, UBE2S, PCMT1, GGCT, ERCC6L, MAEA, PA2G4, YKT6, AHCYL1, ACTR1A, TUBGCP6, PSMC4, EEF1G, RPL18, MAP7D3, HADHA, RPL11, MSC, NEK9, ANAPC2, RPL9, POLE, INA, HSP90B1, UBE2K, FBXW11, FASN, SNRPE, PRKAR2A, FYCO1, AHSA1, PRDX2, MAP7D1, CYFIP1, COG2, UBE4B, BUB1, MED12, CPS1, FLNA, YWHAB, TCAF1, IFT56, IPO7, EIF3G, SNRPD1, CEP85L, CIAO1, HNRNPA1L2, SNRPD2, PIH1D1, XPO5, SMN1, MAPRE2, EIF2S1, ABR, PIP, FH, ARHGAP1, GSDMA, MYL6, TPI1, PSMB3, POLR3A, TBCD, SKP1, ABT1, TASOR, DDB1, DYNC1I2, EIF3E, DHX34, HAUS6, CUL9, DSP, YY1AP1, AFG2A, ZC3HAV1L, PPP2R1A, GLRX3, CENPM, PCNA, NCDN, BABAM1, C1QBP, RPS4X, H4C1, PRPH, RCN1, EEF1A1, TELO2, KBTBD7, SERPINB3, UBR1, UNC45A, NOC4L, GLI4, LRCH2, PRDX4, DDA1, TUBB6, ARHGEF1, FUS, AP2B1, CUL1, CTSD, FABP5, INTS3, IFT172, ANAPC5, HAL, KRT31, SSRP1, PSMC6, CPSF7, RBBP4, SMC2, RBM7, DNAJA1, SUPT16H, WDR11, GBA1, HNRNPUL1, DIABLO, LSM4, CCT2, MAP6, MATR3, CUL7, SETD2, RPL13, MYO6, DDX6, RUVBL1, PRDX1, COPS2, TAOK1, RPLP0, SPART, GFAP, CSRP3, TUBA1A, WDR59, DNAJA2, PPL, ADRM1, MYL6B, ETAA1, KLHDC10, NASP, ZNF574, ANP32A, AMY1A, KRT9, HLTF, MIF, TUBB, SRP72, UBE2O, RNH1, HSPH1, RUVBL2, PGAM1, IRAK1, BBS7, GGH, STAG1, MAP2K2, GPRASP2, EIF4E2, GDPD3, VIM, ANXA7, PLAA, ZW10, DAZAP1, LONRF3, BTRC, CDK1, PANK4, KIF7, WASHC5, IQSEC1, THADA, RANBP2, MAP7D2, CDPF1, NDUFA8, NUP133, PKP1, MMS19, GID8, SFPQ, ZBTB21, XRCC5, HNRNPK, SF3B1, PSMD4, LTF, BTF3, HNRNPC, EIF3C, KBTBD6, EEF1B2, ASNSD1, PMVK, C17orf75, TOP2B, CCT8, DYNC2H1, CUL4A, SSR1, YWHAH, GSTP1, EDEM3, RRM1, LAS1L, GH1, FLG2, DCTN2, MYO5A, KCTD20, PCBP2, CBX1, NUDCD3, KRT13, ATP6V1H, SLC36A4, S100A7, TRMT112, CLASP2, CDK9, SNRPD3, PHLDB2, RPL23, ALDH16A1, SIL1, UXT, SPIN3, DNAJB6, RPL13A, DCD, APOD, PSMA4, RPL24, GAPDH, POLR2C, CLIC4, CPA4, PSMB7, HNRNPD, NUP93, TTC4, PDCD6IP, DIS3L, DHX15, ZNF398, NUP155, PPP6R1, TOR1AIP1, DDX47, PSMD14, NEDD8, ARHGEF2, CTSA, PSMC5, ZCCHC8, DDX19A, TYMS, PPP2R3C, UBE2L3, TYMP, AKAP8L, PML, IQGAP1, UBE2H, MOB1A, RPL30, GEMIN6, DDX17, EIF4A3, KCTD10, MSH6, HERC2, XPNPEP3, RPL14, TUBB2A, ABHD10, NUP205, TIMM8B, CLIC1, MED16, MAP2K1, TBR1, IGBP1, PARP1, CRNN, CSTA, NCKAP5L, HSPA8, DARS1, CHTF8, ANXA2, ZNF12, KRT71, DSG1, TARBP1, HIF1A, EIF3I, KRT84, NRDC, ARF1, POLR3B, AKAP8, HERC1, FAF1, ECM1, RPA1, SAR1A, HPS6, PTBP1, DSC1, MCM4, LDHA

Column: 41467_2018_3511_MOESM6_ESM.xlsx-Data-gene_name
Caption: DUB expression, as indicated by RNA sequencing (RNA-Seq) (Supplementary Fig. 6 and Supplementary Data **3**)  Supplementary Data 3(XLSX 43 kb)
Genes (94): USP24, USP19, MINDY3, USP20, USP17L2, USP2, OTUD5, PAN2, MINDY4, OTUD1, USP5, OTUB2, USP15, USP53, USP14, ZRANB1, USP28, USP25, PRPF8, USP3, USP34, USP32, OTUD7A, USP50, OTUD7B, USP7, USP21, USP39, USP31, MINDY1, ATXN3L, UCHL1, USP54, STAMBPL1, ALG13, USP22, USP27X, USP29, USP33, OTUB1, UCHL5, USP4, USP1, USP49, CYLD, BAP1, ZUP1, USP35, EIF3F, USP40, USP47, OTUD6A, USP16, USP10, VCPIP1, USP37, USP9X, USP44, OTUD3, USP6, USP36, OTUD6B, JOSD1, USP42, USP17L24, PSMD14, MINDY2, YOD1, USP38, UCHL3, BRCC3, TNFAIP3, USP46, USP18, JOSD2, USP9Y, OTUD4, MYSM1, COPS6, USP12, USP13, USP48, USP8, OTULIN, USP51, COPS5, USP43, STAMBP, ATXN3, USP11, USP26, USP30, USP45, MPND
